Paper: PMC9262242
Source: Rummagene, which extracts columns of genes from supplementary tables. Genes are given as human symbols even where the study used another organism, and not in the table's order.

Column: ppat.1010611.s008.docx-0-Antigen
Caption: Antibodies against cell surface markers utilized to identify CD8+ T cells are included in **S4 Table**  Flow cytometry antibodies.List of antibodies used in flow cytometric analysis and sorting.(DOCX)  Click here for additional data file
Genes (7): CD28, PTPRC, CD8A, ITGAE, CD4, ITGA1, CD69
